Paper: PMC6587939
Gene lists read by software from the paper's tables and supplementary files (Rummagene). Names were converted to human gene symbols, whatever the organism studied; row order is not kept.

Column: peerj-07-7025-s001.docx-0-Primer
Caption: sequences were designed through web-based version 4.1.0 of Primer 3 and were shown in **Table S1**  Primer sequences  Click here for additional data file
Genes (5): COL6A3 KCNE2 PGA4 PLEKHG1 SERPINH1
